Paper: PMC9125922
Source: Rummagene, which extracts columns of genes from supplementary tables. Genes are given as human symbols even where the study used another organism, and not in the table's order.

Column: 12935_2022_2614_MOESM7_ESM.xlsx-S5-Table-S5_Differentially_expressed_genes_of_m6A_modification_clusters
Caption: and clinical data were downloaded from the Cancer Genome Atlas database (TCGA, https://cancergenome.nih.gov/). Totally 1**7**  Additional file 7. Additional Tables
Genes (149): ADAM10, ADAMTS12, AMIGO2, ANKFN1, ANKRD42, ANKRD50, ANO4, ANTXR1, ATP2C1, BBOF1, BBS9, BPGM, C16orf46, C19orf44, C5orf15, CAMK2N1, CAP1, CCDC146, CCDC74A, CCNG2, CCZ1B, CD276, CDC42BPB, CEP89, CHIC2, CHMP1B, CHST14, CIMAP2, CISD2, CLSTN1, CMTM3, CNIH1, CNIH3, COL10A1, COL4A2, COL8A2, COMP, CORIN, CTNNB1, CXCL14, DCAF5, DCBLD1, DKK3, DLX5, DNAAF11, DYNLT3, EDIL3, EDNRA, EFCAB11, EFNA5, EXT2, FAF2, FAM177A1, FANK1, FHAD1, FKBP9, FNTB, GLT8D1, GOLGA2, HRH1, IGFBP3, INPP4B, IRS1, ISM1, ITGA11, ITGB1, ITGB5, KANK4, KATNIP, KCNS3, KCTD11, KIAA1191, KTN1, LMAN2L, LMLN, MALL, MBIP, MINDY2, MPRIP, MUL1, MXRA5, MYL10, NEK11, NKIRAS2, NREP, NTM, PCDH7, PDGFC, PELO, PGK1, PKM, PKN2, PLA2R1, PLAT, PLS3, POFUT4, PPEF1, PPP3CA, PPP4R1, PROSER3, PSEN1, PXDNL, RABL2B, RAI1, RALBP1, RARG, REEP3, RNF121, RNF149, SCARB2, SEC31A, SERINC3, SERTAD3, SHISA2, SLC44A1, SLC5A3, SLC6A6, SPATS2L, SPECC1, SPIN1, SPTLC1, STK3, SUGCT, THBS2, TM2D1, TM9SF1, TM9SF4, TMED1, TMED10, TMEM185A, TMEM47, TNFRSF21, TRAPPC6B, TSPAN5, TTLL5, TWSG1, UACA, UBAC2, UBXN10, UGT1A10, UNC5B, VAPA, VIPAS39, XXYLT1, XYLT2, YIPF5, ZCRB1, ZDHHC5, ZNFX1
